Paper: PMC9894870
Gene lists read by software from the paper's tables and supplementary files (Rummagene). Names were converted to human gene symbols, whatever the organism studied; row order is not kept.

Column: fpsyt-13-1063479.nxml--ELISA_kit; fpsyt-13-1063479.nxml--Inflammatory_markers
Caption: intra- and inter-assay coefficients, and relativity of the above-mentioned ELISA kits were listed in **Table 1**  The product number, sensitivity, intra- and inter-assay coefficients, and relativity of the ELISA kitsLEPADPVISTNF-αIL-2IL-6IL-10IL-17MCP-1CRP
Genes (8): CCL2, CRP, IL10, IL17A, IL2, IL6, LEP, WDTC1
